Paper: PMC7722760
Gene lists read by software from the paper's tables and supplementary files (Rummagene). Names were converted to human gene symbols, whatever the organism studied; row order is not kept.

Column: 41598_2020_78359_MOESM3_ESM.xlsx-DEG-Differentially_expressed_genes_DEG_-_UNTRIGGERED_T-_VS_TRIGGERED_T
Caption: Supplementary Information 3
Genes (1181): ADGRG1 C9orf152 FOXN3 S100A11 IFI44 ZNF276 NUMBL TRAF5 REC8 PLEKHS1 NEBL PCED1B PSMB1 LGR5 CFH UBE2O TP53INP1 LRRC27 PLEKHM1 HLA-DPB1 MORC3 EPS15 TPK1 LEMD3 FANCF ZNF185 SLC2A5 ABCA1 BIRC3 TACC2 UGT1A4 RASSF6 RPS6KA5 RSU1 SCD RIPK2 IFI35 S100A14 TRIM69 ZNF774 FITM2 LGMN TUBB2A KCNC4 SDC3 CYP2U1 ZNF618 GAD1 SLC60A1 PROX1 ERAP2 TNFSF10 CXCL3 LYN DHTKD1 SYNE2 USP54 GMPR ISG20 BMP7 LSM12 CX3CL1 DGLUCY FERRY3 TNFRSF11A FAM241A POMP TNFSF15 C2CD4B LINS1 DUOXA2 CNKSR3 PLSCR4 PLA1A TNFRSF10D IL15 HGD UBA6 CPLANE1 TET1 PLAUR IRF2 CXCL2 DEPDC7 SORD IL7 NBEAL2 CHAC1 MRPS18A SEC14L6 H2BC26 FAM131B ADAM28 SAMD9 NIP7 POLR2B LIMK1 GBP7 PSMB4 UNC119B TRIM44 LAMP3 SHISA5 ADRA2A BTC RIPOR2 TNFAIP8 ZFYVE26 SIPA1L3 MTHFD1L HPS3 AP5B1 CUL2 PXMP4 NBPF1 DDX60L ABLIM2 PSMA1 VGLL1 UNC5B MID1 PRR15 SETX MAP3K8 PCYT1A PPFIBP2 TMEM106A RELA SCML1 ALCAM MAST4 HMCN2 TBXAS1 APOL2 PSMB9 MICALL1 BTN3A2 IHH CACNG4 SPICE1 RRAGC ITGA3 B3GALT5 PHLDA2 PCDH7 GUK1 LITAF POLR3D CTSO GOLM1 CXCL10 NAV1 SHFL ATP10D TBL3 PEG10 OAS1 ALPK1 PBX1 LXN FAM117B CRIM1 TNFRSF1B SLCO2A1 PGAM5 IL32 XAF1 CCDC146 OPHN1 IRF1 STX11 FMR1 TRIM40 PLA2G2A SACK1B SOCS3 PLAAT3 CENPX SLC12A2 MOV10 UGT1A7 LYSMD2 BMX BLOC1S6 CEACAM1 TBKBP1 TRIM25 TYRO3 TRIM26 MUC12 VASH2 SEMA3A NUCB1 AGFG2 CBLB SLFN5 PPP2R5B IL6ST CNDP2 XYLT1 IQCN UROS PLAAT2 SPOCD1 TXN FEM1C XRN1 OTUD4 TLR3 BACH1 RNF181 NOD2 SAMD13 IMPA1 MYD88 MTHFR ESAM CARHSP1 MDGA1 CEMIP2 BICC1 CD40 CTSS ACER2 WARS1 VNN2 MPPE1 ZBED2 KRT80 LRRC66 KL KANK2 KDSR JADE2 LIPH DGKG HR DDX23 SLC2A12 METRNL ASPHD2 SAMD9L ABO SECTM1 G6PC3 PLEC ID3 MLLT3 PJA1 PSMA6 MAT2B APOBEC3F TYMP USP33 PDZK1IP1 TNS4 CPM PYCARD ST6GALNAC2 DDX60 TNFAIP1 MSI2 RABGAP1L PLAAT4 PLD1 EIF3G MMAA MEX3B CXCL11 GTPBP4 ENTREP3 KCTD5 SMTNL1 IER2 BAK1 CEBPD GFUS TMPRSS13 SOX9 SOCS6 SLC9A7 USP15 SCAMP3 MYC SLC30A7 SERPING1 RAB27A GBP2 BCL2L14 ELK1 ZUP1 SMOC1 AP3D1 MRPL28 TMEM208 CERK NMI ADGRA3 S100A13 SNX30 TCP11L2 DENND1A MSRB1 APOL6 IFIT2 PSEN2 LIN52 DUOX2 CDC25B GGT6 C2 RND1 SLC9B2 CRACD IL18BP LIMD1 CDC42SE2 AHNAK2 POMK LARS2 DHX58 USF1 ZKSCAN1 APOL4 MAPK8IP2 UHMK1 STAT3 TFAP2A ANKRD22 SERINC5 SMCHD1 ISG15 FAM167B ARHGEF9 FTSJ3 SAMHD1 PKM CYP39A1 ZBTB7C ATP11C DLL4 CHCHD3 TAP1 DYNLT1 CASP10 SUSD3 NCALD SLC6A9 CLIC5 BTN2A2 CHD3 KREMEN1 ATF3 ZNF697 FGFR1 NEURL3 ENDOD1 MYZAP GSDMD TIMM50 CNGA1 NTRK2 SRCIN1 UTP11 SSUH2 SH3TC2 CCDC134 ADPRH EFHC1 GPC2 ITPRIP ACSM3 INPP4A CMTR1 CCRL2 ZBED5 GSTO1 RETREG1 COLGALT2 PIK3AP1 TRANK1 ZC3H7B ARRB1 PHLDB1 CILK1 CETP GTPBP1 BHLHE41 SEMA4G STK17B TRIM3 TMED7 CCDC85C COASY ASS1 ALPK3 B4GALT6 PALM2AKAP2 ERI1 ULK1 TASOR2 BAZ1A AK2 ERN2 LGALS9 SAP18 ATG16L2 FUT8 SMOC2 FUT9 NDST1 SLC12A7 SLCO3A1 PTPRE ALYREF ZXDA NT5C3A NOLC1 RTP4 SRGAP1 HIVEP2 HNF4G METTL4 ATR VPS9D1 KLF6 CXCL9 CD74 PRKCA CCDC198 TSPAN17 SP140L RAI14 RUVBL1 RRP9 HIVEP1 PRRT2 SSH2 SLC25A28 RARS1 NUB1 MXD1 CASP8 ARFGAP1 PTGER2 IL15RA MAP1B NFKBIA CYREN NEDD4 HNRNPF KRT17 RAB31 STAT2 MLKL SH3PXD2B VSNL1 FAM222A PMPCA E2F3 NDUFA9 DNAJC7 N4BP2L1 ZNFX1 CAPN8 BST2 SOX7 CCND1 ARAP2 BTN3A3 CXorf38 METTL23 SH3BP2 EPS8L1 LAP3 NOCT CYLD KIF3C GRINA MCUB INTS12 BNIP5 PSMB10 KIF7 CTSC AXIN2 ZER1 CCDC68 STING1 CASP7 USP18 NFKBIZ SOAT1 SMAD6 CD7 SEC14L4 IFI30 MMP25 EHD1 RBMXL1 CEP126 PLEKHG2 PLEKHF1 WDR11 PROM1 VTCN1 MIIP CPA2 PARP14 AANAT APOBEC3G CXCL1 TOR1B FLNB IRF7 ACP5 MRPL36 UTP6 IFITM2 TCAF1 IFIT3 RIPK1 CNP IL22RA1 PSMB7 HIP1R SP100 PLGRKT KIAA0040 CCL22 OR2I1 TAPBPL ART3 RUFY4 KDM7A RASEF C3 GJB1 PSMB2 NLRC5 SLC26A9 ISOC2 SACK1F PTPN13 SLC26A2 SLC25A40 ACP2 MYLK NKD2 CEACAM5 CCL5 LACTB EEPD1 PML RIN3 STMN3 TUBA1A ZFP36 RFC1 MICAL2 SEMA3F NEXN ANKH FBXL14 ABTB1 CCNJL HELB ARHGEF26 AMOTL1 B2M FADS1 UBE2L6 BMP2 DOC2B UBE2Z PLAT CSTF3 PLEKHG5 SH3PXD2A DPYSL2 DAPP1 TRIM10 PCGF5 ATP2A3 TGM2 MED15 RNF213 SSX2IP APOL3 RFX5 PIGZ MELTF KCTD1 BOP1 FAM111A SPTLC3 SNN NDFIP1 RHEBL1 ARFGAP3 PSMA3 ICAM1 BEND7 KCNE3 TSPAN2 SERPINB1 SOBP TSHZ1 EIF3I USP43 CBX5 SPATA6 BBC3 TLCD2 ACHE SLFN12 EPPK1 SDR42E1 ETV4 TCIRG1 FBXO7 PMAIP1 ZFYVE28 KAZN CNTRL SERTAD4 NTNG2 DSG4 HERC5 HSD3B7 CADPS LMF2 E2F4 RPS6KA4 NOL4L STEAP4 ATAD3B TNFSF13B RALB MYBBP1A FGFR2 DAPK2 IDO1 TNFAIP3 TIMP3 CFLAR DESI1 SERPINB2 RALA HK1 SASH1 MYCBP2 IRF8 HDAC4 TEAD4 TRIM21 SLC38A11 WNT10A PDP1 MTCL2 SORBS2 MAML3 TOP1 SLC38A5 VANGL2 LMO2 ARHGEF37 SLC25A22 CKAP4 INSR DRD1 UNC93A BATF2 WNK4 VAMP8 RND3 SCO1 TRIM22 CPNE8 IRS1 SEC14L1 ADAR CASP3 LMNB2 FBXO6 EIF5A SLC15A3 SDF2L1 RNF19B AKIRIN2 RAB8B TMEM140 CASTOR2 NECTIN2 DACH1 XKR9 USP42 IRF3 PHF11 LY6E PXDC1 MXRA5 CD47 FBL CCDC71L FGD6 MICB STXBP1 CD2AP SLC52A1 LMO7 GLA BOLA3 RAB12 SSBP4 ADPRS GAL3ST1 KLHL36 REPS2 SLC9D1 ZXDB ATOX1 EIF2S2 UTRN RNF19A FOXC1 PIK3IP1 RAB23 RGS14 CALCOCO2 OAS2 TMUB2 TIFA TXNL4B C1QL2 CCN2 APOLD1 PDE11A SOCS7 DNAJB4 GBP3 RHBDF2 HELZ2 MBOAT1 SDAD1 HLA-DOB RBM47 GRAMD2A PNPT1 DTX3L FGF19 ACACB TTC3 BCL6 RNF183 TAPBP PADI2 CEACAM6 LRP6 TFCP2L1 GSDMB ETV7 C1orf21 RP2 HAPLN3 TCAIM RASGRP3 PSME1 VPS13C CALM3 SLC29A3 UBE2D3 PATL2 SMS CASP1 SLC25A42 VAT1 TSPO DDX21 ZNF672 S100A16 TRIM38 TRIM56 CDCP1 AAK1 TRIM14 DPYD RSAD2 DNPEP ZBP1 C1QBP RAB27B SLC28A3 MAGI1 THEMIS2 MTHFD1 GAL3ST4 OASL EPSTI1 CACNA1D TRIM5 CAND2 ZNF850 SGK2 ARL5B HLA-F LPAR6 TAP2 CSRNP1 GABARAPL1 CASP4 CDC37 NOS2 VCPIP1 FRMD3 HLA-DOA IFITM3 PPA1 SEPTIN4 PPP1R1B TENT5C UCP2 HLA-DPA1 WSCD1 SLC25A30 DUT EFR3A GPRIN3 NYNRIN ACKR4 DAO RILP EBF4 CMPK2 FAS CD24 GBP4 ITGA6 RAP1GAP RMI2 CCDC125 ADGRF4 STX17 LY75 PSMA5 ZNF488 RBBP8NL SMG1 MX1 HSH2D SNTB2 DENND2B SYTL4 STARD5 IL20RA GDPD5 PLCH1 VAMP5 IFT38 SERTAD1 AAMP ACOT7 SBNO2 NUDCD1 RMDN3 ALDH18A1 SCARF1 SLC22A23 LRRC59 GNPDA1 MAX STK24 HLA-DMA FZD7 DEXI OLFML2A SGCE PANX1 VIPR1 WIPF3 USP38 RUVBL2 EDN3 RANGAP1 TBC1D30 PSMA4 C2CD4A RHBDD1 BANK1 CIMAP1B NDRG4 ADCY7 TMEM126B IFIT5 GASK1B CADPS2 DRAM1 LRRN2 SLC45A3 ADAM8 ICAM5 OSGIN2 KIF26B HPS5 LTB KARS1 GRAMD2B GADD45G GPRC5C TPM3 NCOA7 WDR3 RUNX2 TRIM31 CABP1 AKAP12 GSKIP GBP5 KLHL24 HK2 SDC1 PA2G4 IGFL4 PFN1 PNKD ABCC3 TSPAN11 APOL1 NSMCE4A CMTM4 SLC43A2 CXXC5 CEMIP GIMAP2 SLC38A4 OGFR TEP1 ABCD1 SOX4 ABCC5 STN1 TFG PRKD2 TRIM15 RBM11 KPNA5 HM13 PSME2 NKIRAS2 LPP GAN MCTP2 THOP1 PSMB3 RELL1 TMEM62 CIITA C5orf15 PSMB8 PRRG4 HERC6 CD274 BNIP3L UBA7 FGL2 RAB25 MCL1 HEXD STXBP4 RBM43 DNAJA1 RNF114 CCNL1 TICAM1 TNFRSF1A HCCS PLCE1 ARNT2 CFB BACE2 PLSCR1 HLA-DMB NIBAN2 TMCC3 ATG13 ZNF33B STAT1 RPL18A PLS1 RBCK1 LSAMP IFIT1 PKP4 LEPROTL1 TRAPPC4 NAMPT BMAL2 NOTCH3 FUBP1 SOCS1 LMCD1 TPRN MFSD12 TLE4 C1GALT1C1 EXOC3L4 ZSWIM5 FASTKD2 AZIN2 ERLIN1 PRDM1 CTNNBL1 ZNF114 DNAJC1 GART IFI44L S1PR2 OPTN ANO8 SQOR ADA OBSL1 SH3BGRL2 TRAFD1 PARP10 IFI6 SUSD6 ARHGEF38 DPY19L1 BCO1 CRYBG1 PDCD4 MET SERPINB9 CXCL16 LYPD6 EIF4A3 INSL6 TNFRSF14 TMEM200A ZMYND15 WDR86 LYPD5 PARP12 ZC3HAV1 UBR2 EXOC3L1 ZBTB18 NBN TMEM158 RARRES1 PARP3 GCNT4 PTAFR PLXNA2 FSIP2 GBP1 CARD19 CCDC9B PDE9A SRFBP1 GSTK1 BTN3A1 PRMT1 RAB24 DAB2 OAS3 NUAK2 EIF2AK2 ADGRG7 RIGI SNX16 NR1H4 SP110 MT2A MACIR RNF24 TUBB4B JUNB COQ8B MITD1 GSTA4 MX2 SLITRK6 POLR3G SH2B3 MARS1 MPZL3 MTHFD2 IRF9 DENND5A OTUB2 SERTAD3 RMC1 KRT16 RAB20 SLC35F6 XPNPEP1 GJB2 FAM168B PAIP2B FYB1 IFITM1 NPM3 AKR1C3 MAP3K14 EFNA5 ITPKC CIRSR AQP11 ERAP1 AQP5 C1R GPX2 AUTS2 SLC9A2 SLC1A1 MGLL NOD1 ADAM22 TMEM255B MGAT3 MAFF JKAMP TCAF2 PLA2G4F YPEL1 SPATS2L WDR25 KAT6B DENND3 ZNF267 LRP4 FARP2 PDE3B FAM124A DHX36 RPL22L1 RESF1 TRPV6 BCAS1 IFIH1 PUS3 JAK2 MKRN1 SYNE3 PUF60 ENO1 CCL2 PLEKHA7 ITPRIPL2 POLB ATOSA FYTTD1 FARP1 SSPN CDKN2A ZNF286A ZNF395 ANKFY1 HLA-E NUPR1 MROH6 CDC7 SYTL2 CSF1 PARP9 BMF GCOM1 MOB3C SCO2 IFT57 RAB43 MLEC RPS6KC1 TRAP1 DNAJC6 CREM TGFB1 SHROOM4 TMC5

Column: 41598_2020_78359_MOESM3_ESM.xlsx-DEG-Unnamed_7
Caption: Supplementary Information 3
Genes (1182): SLC26A2 DAPP1 CMTM4 CCNL1 KLHL24 ATP10D TRPV6 CREM UBE2Z SERPINB1 TNFAIP8 TRAPPC4 POMK ACP5 OPTN TMEM208 IFT57 MAX G6PC3 RILP CCL22 PXDC1 RPL22L1 TMED7 GAN SASH1 TFCP2L1 SHISA5 PSMA5 RUNX2 TMEM62 NECTIN2 CCDC68 RTP4 ABCA1 MSI2 E2F3 CEMIP2 ARL5B MXD1 CENPX TNFAIP1 TNFRSF1A FAM117B ISG15 C9orf152 LXN ERN2 CDC42SE2 SMS UTP11 PMPCA IFIT5 CMTR1 SNX16 JKAMP DNAJA1 CTSC VAMP8 CXCL9 RALB ERAP1 BTN3A3 RIN3 TRANK1 CCDC125 ZNF618 EFR3A PSMA1 LAMP3 LYPD5 ALPK1 PSMB3 PARP9 EIF3G SDC3 SH3PXD2A ZUP1 N4BP2L1 TGFB1 TSPO LMCD1 S100A14 XPNPEP1 ATG16L2 ZFYVE28 PLS1 PRRG4 ZNF697 EIF4A3 VPS13C USP18 TRIM38 TMEM255B FAM167B TENT5C TEAD4 LYSMD2 CCDC198 CD7 CNTRL CCDC146 CASP4 TNFSF10 TBXAS1 GBP2 CXCL3 TAP2 CD2AP DESI1 AMOTL1 OAS1 GRAMD2B CNKSR3 MET TRIM40 C1QL2 ZBED5 RFC1 COASY HK1 FRMD3 PHF11 USP42 PLCE1 TRIM15 WDR11 MYCBP2 NUPR1 EPSTI1 ARHGEF38 MDGA1 MXRA5 RUVBL1 PLAAT3 SEMA4G TASOR2 DSG4 RNF181 KIAA0040 PIK3AP1 NOS2 AXIN2 S100A11 SOCS6 RABGAP1L PLEKHG5 CLIC5 KCNE3 ESAM RPS6KA5 PLA2G4F CXorf38 PML SSH2 MSRB1 GNPDA1 HLA-DPA1 FAM222A TCAIM CASP1 LIMD1 SYNE2 SAMD9L TRIM31 HLA-F TP53INP1 RFX5 PIK3IP1 VANGL2 SLC2A5 SAMHD1 JADE2 TOR1B LIN52 DNAJC1 DYNLT1 HIP1R ACOT7 IMPA1 ABO RPS6KC1 JAK2 TCAF1 TPM3 SECTM1 TMEM126B RP2 SERTAD3 ITPRIP POLR3G STX17 STX11 C1QBP NOD2 MX2 APOL1 STAT3 MT2A DAPK2 TRIM56 SPATA6 RAB20 IL20RA ALDH18A1 ITPRIPL2 TNFRSF10D HNF4G STXBP1 APOLD1 RND1 MAGI1 ATP11C TSHZ1 UGT1A7 DACH1 RELL1 RIPK1 SRCIN1 POLR2B CCDC71L CXCL10 PTPN13 MCL1 WNT10A DNAJC6 TYRO3 CPA2 BTC CNDP2 FBL BMP7 PRDM1 FAM111A NUCB1 ACER2 IGFL4 DENND3 RARRES1 PFN1 NBEAL2 TNS4 SLCO2A1 ENO1 RAB25 SSPN C2 SOAT1 DNPEP ATR ATF3 NUDCD1 DPYD SMG1 EBF4 SEC14L4 AP5B1 LRRC59 BST2 SAMD13 FASTKD2 VIPR1 IL32 S100A13 GSTO1 CD24 STING1 RETREG1 MKRN1 DDX23 DENND1A TMEM158 POLB AGFG2 UNC93A PARP10 ANKFY1 KRT80 KIF26B ADAM22 ABCC3 SERTAD4 LEPROTL1 LRP4 C2CD4A OLFML2A IFITM2 NDRG4 DUT MAFF TICAM1 IRF2 RASGRP3 AQP11 CFH RALA RHBDD1 TCIRG1 ADGRG7 NYNRIN MITD1 GSDMB PSMA3 PROX1 KLHL36 CEACAM5 SSBP4 BNIP3L AKIRIN2 HELB COLGALT2 ARHGEF26 IL15 GUK1 FMR1 BANK1 LRP6 SNTB2 CPLANE1 LMO7 FUT8 LYN MTHFD2 SDR42E1 BTN2A2 TCAF2 RUFY4 MRPL36 PCGF5 KIF3C HGD AANAT TMUB2 THOP1 RASEF MAT2B GABARAPL1 GPRIN3 CXCL1 FITM2 RAB43 ARFGAP3 MGAT3 BMX CILK1 CD74 RMDN3 TMEM106A PLEKHF1 CEP126 GDPD5 MUC12 PRKD2 IL18BP HEXD FBXO7 SERTAD1 DHX58 ID3 XRN1 XAF1 AZIN2 KIF7 USP54 CARHSP1 CSTF3 PTGER2 SLCO3A1 SORD ZNF672 GASK1B PKM SOCS1 CASP8 TYMP CALCOCO2 NKD2 CEACAM1 IRS1 ITPKC MELTF RHBDF2 UBE2O PLAAT4 RNF19B SLC25A40 PRRT2 FGL2 ZNF33B CEMIP DRD1 XKR9 TNFRSF1B PARP3 CD47 MROH6 APOBEC3F LGMN UNC119B PSEN2 AP3D1 PJA1 SOX4 PTPRE CTSS SYNE3 NLRC5 OTUB2 RASSF6 RHEBL1 SLC9A7 TCP11L2 TOP1 DTX3L PA2G4 PYCARD IL6ST TRAF5 HM13 ADPRS ADGRF4 SPATS2L EHD1 MACIR UROS GMPR OPHN1 SLC26A9 BOP1 FEM1C TFAP2A CCDC134 TMPRSS13 PLA1A HDAC4 SRGAP1 SDAD1 ABLIM2 ETV4 TMEM140 ZNF850 KLF6 PLCH1 UHMK1 LACTB IFITM1 SCO1 TBKBP1 DENND5A SP110 MICAL2 SCAMP3 INSL6 ZER1 AAK1 SEMA3A SHROOM4 STK24 LGALS9 SERPINB9 NCALD DENND2B NDFIP1 SACK1F SLITRK6 UBE2L6 GBP1 UNC5B HERC6 SORBS2 HLA-DOB BAK1 SOD2 CCL2 GJB1 MID1 HAPLN3 KCTD1 KDSR GJB2 HPS5 HSH2D LGR5 SLC29A3 CRIM1 B2M TXN VCPIP1 TNFSF13B USF1 CIRSR DOC2B ERLIN1 UGT1A4 DPYSL2 NEXN FAM168B SMTNL1 LAP3 ABCC5 IFI44L PLEKHM1 TUBB2A ZBP1 PDE9A MBOAT1 MAPK8IP2 TMEM200A SHFL SERINC5 CERK ARAP2 CDC37 RNF24 MIIP LRRN2 PSMB1 SLC9A2 BACH1 CABP1 LTB IRF3 SNX30 KCTD5 GLA CXCL16 RAB12 SLC52A1 SMOC2 CHD3 SLC25A42 NBPF1 KARS1 SLFN12 SH3TC2 PLAT BATF2 IFIT2 MCUB CEBPD SLC12A2 LSAMP KCNC4 DDX60L TAP1 IL7 TIMM50 MYD88 RRP9 TGM2 MYC RBM11 TRIM14 USP15 MMP25 ENDOD1 PGAM5 CNGA1 PDCD4 MTHFR EEPD1 MLLT3 OAS3 STN1 GSDMD ZC3HAV1 PDP1 ITGA6 USP33 SP140L WARS1 GRINA METRNL CBX5 ART3 FANCF UTP6 ADGRG1 SH2B3 HIVEP1 DDX21 FYTTD1 CIMAP1B CYREN DNAJB4 GTPBP1 RIPOR2 APOL6 KDM7A VGLL1 SYTL2 PSME1 HSD3B7 CD274 DRAM1 AKAP12 VPS9D1 MAML3 SLC22A23 TUBB4B GSKIP EFNA5 INTS12 PCDH7 GTPBP4 SNN RANGAP1 STXBP4 SH3BP2 CXCL2 ZKSCAN1 ULK1 BTN3A2 LPAR6 FSIP2 CADPS ADA APOL3 WIPF3 RPL18A ZNF267 PSMB8 PLAAT2 TRIM5 PLAUR NEBL MRPS18A BCAS1 PPA1 B4GALT6 CCL5 IL15RA C1GALT1C1 PRMT1 ERI1 PRKCA PALM2AKAP2 MX1 RELA NMI IRF8 PLSCR1 PSMB7 ARNT2 HELZ2 SPICE1 GFUS VAT1 CCND1 TEP1 DPY19L1 PNKD LY6E NTNG2 MPZL3 STARD5 NFKBIA SLFN5 RARS1 NIP7 RBMXL1 AQP5 CEACAM6 GRAMD2A GBP4 SLC9D1 FGF19 LY75 TLCD2 SBNO2 CD40 MLEC ADAM8 MAP3K14 CNP SPTLC3 BICC1 SQOR SLC1A1 GBP7 BLOC1S6 PIGZ MRPL28 PEG10 CDCP1 ATAD3B CALM3 FLNB RAP1GAP DDX60 DUOX2 FARP2 PLEKHS1 INPP4A SOCS3 CASP3 OAS2 APOL2 FAM241A SLC2A12 VNN2 C3 LMF2 CTSO NUMBL PLEKHG2 ZNFX1 CACNA1D S1PR2 ACKR4 ZC3H7B SEC14L1 SERPING1 DHTKD1 SYTL4 KL PSMA6 GAD1 HMCN2 MGLL NFKBIZ SLC35F6 APOBEC3G MTCL2 MTHFD1L KRT17 PATL2 IFT38 IER2 MED15 S100A16 SDC1 LMNB2 ASS1 LEMD3 ETV7 PROM1 RNF183 NDST1 TMCC3 GOLM1 HLA-E GPX2 TRIM3 SEC14L6 SLC25A30 PPP1R1B BMF BHLHE41 EPS15 HK2 CYLD DEPDC7 EIF2AK2 MICALL1 E2F4 MFSD12 PSMB9 NEURL3 SGCE TRIM10 CDC7 FOXN3 HPS3 RMC1 BACE2 GPC2 IFIT3 ERAP2 FGFR1 PLEC FGFR2 SLC6A9 SUSD6 CMPK2 SDF2L1 KPNA5 INSR APOL4 TRIM21 CDKN2A MLKL AHNAK2 CTNNBL1 STAT2 PMAIP1 BOLA3 CXCL11 STK17B SH3BGRL2 BAZ1A CRYBG1 XYLT1 RNF213 NDUFA9 GIMAP2 SRFBP1 ZNF488 ZMYND15 LMO2 COQ8B GBP3 CYP39A1 METTL23 SETX TFG EPS8L1 KANK2 PUS3 FZD7 TBC1D30 ACACB EPPK1 NOTCH3 EIF5A ATOX1 GPRC5C STEAP4 CASP7 GAL3ST1 BCO1 CX3CL1 TUBA1A ZNF276 ZBED2 ZNF185 LYPD6 CKAP4 NT5C3A DAB2 NOLC1 OSGIN2 SCML1 MAP1B CCN2 ZBTB18 RRAGC ANO8 RNF19A CRACD RAB27B GAL3ST4 MOB3C CCDC9B HERC5 SOX7 ALCAM SMOC1 DUOXA2 ATP2A3 RGS14 UBE2D3 MPPE1 SSUH2 POMP RBM43 EXOC3L4 ITGA3 TRIM26 TPRN RAB8B METTL4 IFI44 ALPK3 SMCHD1 PCED1B PLEKHA7 ZNF114 EIF2S2 ARHGEF9 CFLAR CASTOR2 SEMA3F VTCN1 SLC43A2 BBC3 MICB RAB31 TLR3 SCARF1 NAV1 USP38 ADPRH FARP1 NKIRAS2 FERRY3 PLD1 RNF114 TNFRSF14 TRAP1 NUB1 BMP2 TNFAIP3 SLC28A3 KAZN RUVBL2 CPM UCP2 MYZAP SAP18 HR NOCT AAMP SAMD9 PTAFR HLA-DPB1 AUTS2 GART ACHE TXNL4B CFB PHLDB1 DNAJC7 RAB23 SEPTIN4 ISG20 CIITA FOXC1 PRR15 WSCD1 PXMP4 DGKG GADD45G THEMIS2 PLA2G2A ALYREF PARP14 HLA-DOA PKP4 SPOCD1 WDR25 PSMA4 NOD1 ABCD1 IQCN CXXC5 C2CD4B JUNB PNPT1 ZFYVE26 ARFGAP1 VSNL1 TRAFD1 LIMK1 IRF7 GSTA4 ACSM3 ZNF395 CCNJL PSMB2 LPP RIPK2 KLHL23 ELK1 UBR2 PPFIBP2 ATG13 NTRK2 IFI30 SIPA1L3 REPS2 MAST4 WNK4 SUSD3 FAS ANKRD22 CCDC85C TTC3 GGT6 SGK2 ST6GALNAC2 SACK1B PUF60 ADAM28 ZNF774 SLC12A7 POLR3D TBL3 DLL4 CETP GSTK1 GCOM1 PPP2R5B RAB27A PLSCR4 OBSL1 RBM47 TACC2 SMAD6 PBX1 MCTP2 SCO2 EFHC1 RND3 NOL4L RMI2 MARS1 RESF1 UBA6 RAB24 PADI2 SOBP EXOC3L1 ABTB1 ADAR RBCK1 CSRNP1 CHCHD3 AK2 BEND7 SLC38A5 ISOC2 SERPINB2 SLC15A3 VASH2 SLC25A22 TPK1 CDC25B ARRB1 SOCS7 CASP10 USP43 TMC5 RAI14 NEDD4 IFI6 TNFRSF11A RSAD2 DGLUCY BTN3A1 NSMCE4A FAM124A WDR86 FBXL14 KREMEN1 SLC38A11 ACP2 FUBP1 RSU1 PLGRKT SH3PXD2B FBXO6 TRIM69 ZXDB MYLK MOV10 PSME2 TRIM44 TLE4 ADCY7 MEX3B REC8 PSMB10 DEXI KRT16 SLC9B2 CARD19 TSPAN11 CAPN8 CYP2U1 YPEL1 BMAL2 HLA-DMA H2BC26 C1orf21 MORC3 CADPS2 ZFP36 KAT6B ENTREP3 BIRC3 FYB1 PDE3B EDN3 LARS2 CBLB PLXNA2 B3GALT5 TNFSF15 PHLDA2 DAO FTSJ3 ADGRA3 UBA7 STAT1 MMAA SSX2IP MAP3K8 PDE11A CACNG4 GCNT4 OASL NPM3 C1R GBP5 NCOA7 CSF1 NBN ZNF286A LIPH SLC30A7 TRIM22 TRIM25 C5orf15 UTRN PDZK1IP1 RIGI FUT9 PANX1 IFIH1 CUL2 CAND2 LRRC27 SLC60A1 TIFA HNRNPF HIVEP2 IFIT1 LINS1 PARP12 PSMB4 BNIP5 EIF3I IL22RA1 NUAK2 SLC45A3 IFI35 HLA-DMB IRF9 TAPBPL DHX36 LITAF SOX9 MTHFD1 MYBBP1A TAPBP NIBAN2 SLC38A4 BCL6 FAM131B SLC25A28 TET1 FADS1 ASPHD2 TSPAN17 SCD SP100 ARHGEF37 RPS6KA4 TIMP3 IFITM3 BCL2L14 ANKH FGD6 WDR3 LSM12 IDO1 ZSWIM5 OGFR ZBTB7C ATOSA NAMPT ICAM5 CCRL2 PCYT1A TSPAN2 CHAC1 IRF1 STMN3 PAIP2B IHH AKR1C3 ICAM1 RBBP8NL NR1H4 VAMP5 OTUD4 ADRA2A CPNE8 ZXDA LRRC66 HCCS

Column: 41598_2020_Article_78359.nxml--Gene; 41598_2020_Article_78359.nxml--Ensembl_ID
Caption: in a total volume of 5µL. All qPCR reactions were run in duplicate in 38**4**  Probes used in the studyENSG00000163295ENSG00000039068ENSG00000165556ENSG00000100604ENSG00000092820ENSG00000169919ENSG00000114315ENSG00000165704ENSG00000136826ENSG00000139292ENSG00000090382ENSG00000148773ENSG00000198788ENSG00000197822ENSG00000102837ENSG00000132646ENSG00000231500ENSG00000090402ENSG00000104067ENSG00000127831ENSG00000164924
Genes (21): PCNA CDH1 GUSB KLF4 HPRT1 CDX2 OCLN MKI67 EZR TJP1 OLFM4 HES1 CHGA ALPI MUC2 LGR5 SI RPS18 LYZ VIL1 YWHAZ
